Gene lists read by software from the paper's tables and supplementary files (Rummagene). Names were converted to human gene symbols, whatever the organism studied; row order is not kept.

Genes (15): ADARB1, ANOS1, BDH2, CDKN3, DNAJA3, JPT1, LAMP3, MND1, OTUD1, PAICS, PIP5K1B, SCGB3A1, SYNC, TOP2A, UQCRH
Column: KBIE_12_1957072.nxml--Gene
Caption: OTUD1, SYNC, TOP2A, HN1, BDH2, ADARB1, PIP5K1B, PAICS, LAMP3, KAL1, SCGB3A1, UQCRH and DNAJA3 (**Table 3**)  LogFC value of core geneCDKN3MND1OTUD1SYNCTOP2AHN1BDH2ADARB1PIP5K1BPAICSLAMP3KAL1SCGB3A1UQCRHDNAJA3

Paper: PMC8806450
